Source: Rummagene, which extracts columns of genes from supplementary tables. Genes are given as human symbols even where the study used another organism, and not in the table's order.

Genes (6): ARHGEF2 MAPK1 DHCR24 MNAT1 BCL2 CDKN1A
Column: 13046_2019_1144_MOESM2_ESM.doc-0-Primers_name
Caption: were performed according to the manufactures’ instruction. The relative gene expression was quantified using **2**  Table S2. The primers used in this study. (DOC 14 kb)

Paper: PMC6454737
